Paper: PMC12614377
Source: Rummagene, which extracts columns of genes from supplementary tables. Genes are given as human symbols even where the study used another organism, and not in the table's order.

Column: hep-82-1565.nxml-TABLE_2-Specificity
Genes (19): B3GAT1, CD14, CD19, CD38, CD4, CD69, CD7, CXCR3, EOMES, HAVCR2, IL3RA, KLRB1, KLRC1, KLRC2, KLRF1, KLRK1, NCAM1, TBX21, TIGIT

Column: hep-82-1565.nxml-TABLE_3-Specificity
Genes (16): B3GAT1, CD14, CD19, CD226, CD244, CD4, CD48, CD69, CD7, IL3RA, KLRB1, KLRC1, KLRC2, KLRK1, NCAM1, TIGIT
